Gene lists read by software from the paper's tables and supplementary files (Rummagene). Names were converted to human gene symbols, whatever the organism studied; row order is not kept.

Genes (176): ARAP3, FOSL2, RAB3D, EMC7, ZMAT1, LRRC25, PLBD2, CDKN2D, EEF1D, NKG7, MPP1, EHD1, CRTAP, LGALS9, CREM, PTAFR, HDHD3, NR1H3, TNFRSF1A, B3GNT3, EED, SPI1, CFP, GATC, CORO2A, R3HDM4, NOP53, MYO1F, DHX58, SEMA4A, CTSF, SMIM26, FOXRED1, EVA1C, PSTPIP1, MEPCE, SLC16A3, CTSW, HCK, NEURL1, GNAI2, EIF6, LTB, HK3, CD82, IFNGR2, MS4A8, MAP3K3, SLC6A9, FKBP2, HSPA14, STK40, TOR2A, KDM6B, PYCARD, LAMTOR2, HNRNPD, HEMK2, VSIR, GSN, GATA3, LSP1, TMIGD3, NIBAN1, TMEM219, CYTH4, CD101, NDUFAF4, SERPINE1, GPX1, PPWD1, PSMG1, SLC13A3, NECTIN2, PLEKHO1, SDHAF4, PTMS, ST6GALNAC4, BID, ARHGAP26, ECE1, ADAMTS2, MARCKSL1, VPS28, ABHD2, PFKFB4, IL1RN, CALM3, CSF3R, TNIP1, MOCS1, FXYD5, RAB31, SLC25A33, IFT25, RPA3, MVP, CUEDC2, ZNF706, EEF2, G6PC3, PRPF38B, MIDN, PMF1, WLS, ZGPAT, TBC1D10B, MSRB1, GBP5, KEAP1, FAM111B, SERPINB1, JAML, DOK2, PAPSS2, C5AR1, UBAP1, UROD, AGPAT1, HRH2, EEF1G, B3GAT3, ZC3H11A, MAGOH, RXRA, CEP164, SELPLG, DAGLB, DUSP2, GUK1, TERF2IP, WDFY3, LTV1, CAPG, GPAT3, NCF1, GAPDH, CXCL10, NELFE, NLRP1, PMPCB, UCP2, BST1, PKM, GZMB, NRAP, LONRF3, GYPC, PSMB10, PPP1R3B, LRPAP1, ALAD, DEF8, RHOG, ALDOA, RABGGTB, ATF3, LGALS3BP, TNFSF14, RARA, DELE1, MCTP2, DHX32, ZKSCAN7, SCARB1, NFE2, PLPPR5, TALDO1, IL17RA, IFT122, LTBR, NHSL2, LHPP, CSF2RA, SDCBP, PPCDC
Column: 41598_2020_73694_MOESM13_ESM.xlsx-Supplemental_Table_13-Unnamed_10
Caption: between the two experimental groups (AI-preg, non-pregnant, FDR < 0.03, Fig. 5A, Supplementary Table **S13**)  Supplementary Table S13

Genes (6): GZMB, SMIM26, ARAP3, NCF1, SDHAF4, ST6GALNAC4
Column: 41598_2020_73694_MOESM13_ESM.xlsx-Supplemental_Table_13-Unnamed_12
Caption: between the two experimental groups (AI-preg, non-pregnant, FDR < 0.03, Fig. 5A, Supplementary Table **S13**)  Supplementary Table S13

Genes (269): MRPL52, RFX7, RPS2, MRPS12, RBCK1, RPL19, CHMP4B, PRKAB1, P2RY12, PKN1, VPS72, RPS15A, RPS24, USP14, RASA1, IKBKB, PSMD2, KRAS, TMSB10, CLK2, PRELID1, UTP14A, RPL32, BPTF, RPL14, NAE1, SEPSECS, TRIM2, ATP6V0D1, ENO1, DRG2, HDAC6, RPL34, DDB1, MRPL37, HECTD3, BRWD3, WASL, RABGAP1, IMP4, ATF4, ARHGAP25, RRAS2, RPS14, IL1B, ARAF, PSME1, KDM6A, PARK7, COPG1, PPP1R9B, EIF3F, CALCOCO1, WAS, DCLRE1C, RPL18A, RASA2, RPSA, MED1, EIF3I, CFL1, RPL37A, TBC1D10B, RHOG, TSR2, CNN2, ZMYM4, CALR, RPS27, SBDS, BID, RPS20, HGS, RPLP0, PSMB4, COG6, NPAS2, RPL13, RPL7A, WWP1, NEDD8, WDR18, COPB1, CD2AP, SLC6A4, UBA52, MAGED1, PSMB9, RPL27, SYNGAP1, ZMYM3, PRKAG1, MED9, PCNP, DGKD, HSPB1, TAF6, NHEJ1, MED22, SRA1, RMND5A, HDAC3, UBE2W, VTI1B, EIF2B5, IPO5, RELA, RB1, RPS16, SPI1, PBRM1, EIF3CL, RPL37, KARS1, RPS11, RPL35, CHMP1A, MRPL34, ZPR1, LDB1, KRR1, ARHGEF2, ARCN1, DR1, HDAC1, RPL21, RACK1, RPS12, HTT, PSMB10, DCAF1, EGLN2, TADA3, SETDB1, ATF6B, RPL23, HEATR1, RPLP1, BRWD1, EIF3D, ZFAND2B, RRP36, RPS3A, RPL29, PSME2, RPS8, PTPRC, RPL6, EIF4G3, SP1, MED11, PIM2, RPS21, RPS15, TNF, JUND, CHD1, PSME3, SPIB, WWP2, RASSF1, ALS2, EIF4A1, PSMB3, RPS6, UBP1, EIF4E2, RPS13, DHX58, MRPL21, RELB, PSMB8, DDRGK1, LARS2, RPS19, MRTO4, PRDX2, RPL18, ELK4, EEF1B2, INO80C, RMND5B, IFIT3, BIRC6, IFIT1, PHIP, AATF, MRPL27, CORO1A, RPL8, RPS3, VSIR, RAD23A, DAXX, RAB3GAP2, COG8, SMAD5, KDM4C, FAU, RPL26, PTPN6, EIF1AD, PSMD8, RPS4X, RPL35A, RPS10, JAK3, RPL10A, RPL3, RPS7, EEF1G, EP300, PSMC5, DDX27, ARRB2, SMARCD2, VAV1, BRAP, RRP7A, UBE2D3, TRIM28, LTN1, UTP20, IQGAP1, EIF1, BMS1, NFAT5, RHOF, PIH1D1, FBL, RPS5, EEF2, RPL27A, GPX1, IFIT2, DHX29, RPL12, DOK1, ZMYM1, AP1S1, ZBTB1, GSK3A, ARHGAP9, TSR3, EIF3J, EIF3K, ATM, RPS18, BRD2, SPSB3, RPL24, COPZ1, CD79A, FLNA, RPL10, INPPL1, RPL13A, HINFP, CHMP6, CHMP4A, EIF3G, MRPL10, SUPT5H, EIF3L, PTK2B, TNFRSF1A, EIF5, RBL1, TPM3
Column: 41598_2020_73694_MOESM2_ESM.xlsx-Supplemental_Table_2-Unnamed_10
Caption: of extrinsic apoptotic signaling pathway’ amongst other biological processes (FDR < 0.1, Supplementary Table **S2**)  Supplementary Table S2

Genes (8): WAS, PPP1R9B, RRP7A, EGLN2, SEPSECS, RPL10, EP300, IFIT1
Column: 41598_2020_73694_MOESM2_ESM.xlsx-Supplemental_Table_2-Unnamed_12
Caption: of extrinsic apoptotic signaling pathway’ amongst other biological processes (FDR < 0.1, Supplementary Table **S2**)  Supplementary Table S2

Genes (2230): SELENOS, PLEKHB2, SKA3, MRS2, GPI, ABITRAM, SERBP1, SUN2, IER3, ZGPAT, APBB3, LIN7C, CKB, WDR5B, FANCB, GK, ZBTB24, WHR1, IGF2BP3, PUF60, ORC1, DHRS7B, SPSB3, CYP2U1, ABCD3, CUL5, CCDC186, COX4I1, CA5B, MED4, TNFRSF1A, ZNF624, ELF1, DARS1, ERBB2, ESCO2, RAD50, RPAP3, BORCS5, RNF38, PPP1R18, CR2, MPZL3, WDR89, ECI1, DGAT1, CIC, DIDO1, TMEM167B, CAMSAP2, ZNRF1, PSMD9, GPR171, MVP, PI4K2B, VPS4A, FAM50A, NEIL1, IFI27L2, KCNK17, SNX13, DUSP28, PRP4K, JCHAIN, MAP2K1, AURKAIP1, NIPA2, TMEM81, TMEM204, TCAIM, TMIGD2, CEP68, CDH17, RSRP1, FBXO11, KATNA1, SP3, PMS1, TMSB10, FAM89A, PHF6, MRPL21, MFSD11, MRPL9, WFS1, KCNK5, SMCHD1, TIPRL, CLASP1, HECW2, SDHAF1, DDAH2, BIRC5, RB1, USP50, BCL7C, ICE2, BMPR1A, ZMYM1, ENGASE, PTGR2, TCTN1, RPL23, ANKRD12, PNPT1, POLR1F, FAM193B, DHX38, RPL13A, SLC12A7, BORA, ATP5MG, SNX14, CXXC5, MAGI3, SHISA5, FHOD1, CASP8, GDI1, ATG2A, CMC1, ZNF382, PDSS2, UROD, METTL13, DENND1A, TMEM134, ANKRD54, PLEKHM1, ST7L, IST1, ARFGAP3, MYL9, TIPE2, LYSMD1, HLF, USP32, YPEL3, DDX39A, TMEM161B, ERAS, FILIP1L, RHOT2, MPPE1, GALNT3, UPF2, CD19, CDK2, SLC25A24, HCST, G2E3, TBC1D13, SPINT2, PTCH1, PSMB10, DNAJC7, IFNAR2, PEX26, CEP162, DOK7, EMSY, YIPF5, NECTIN2, STX3, PSME2, TMED10, TMEM129, DGUOK, UFD1, ICE1, SPA17, NHLRC2, SP4, CLDND1, C1QBP, TMEM185B, TAF9, CCR6, WDR48, PCGF6, ZC3H7A, PROCA1, XTBD1, ARHGAP18, RPS3A, KCMF1, UNC119, MRPS11, SS18, ST6GALNAC6, OLFML3, PALM, DHRS3, IRF9, CSTF3, ELOVL4, MRTFB, CASP3, ENY2, PDCD10, PTPDC1, FGGY, TTLL12, PPP6R3, MSANTD4, TSEN34, IBTK, FUT8, SFXN4, YTHDF3, MYBL2, VPS18, SLC7A7, MEF2D, IKBKG, NUPR1, RNF13, ABL1, GRWD1, SPTLC1, RNF5, FHIP1B, EEF1AKMT3, CCDC14, APBB1IP, PDE4A, DPM2, RPS10, NSDHL, FOXN2, PHYHD1, HERC3, MANF, HP1BP3, VRK2, GTSE1, NCOR1, YY1, USP37, TCF19, PARM1, ASF1B, SNX2, TBC1D15, WDR83OS, SCLY, CELSR2, RPS6KA6, NID2, MAP7D1, SUGP1, ZNF280C, BRPF3, RPLP2, CENPU, CDR2, TAPT1, MCM3, EXOSC6, INTS10, BACH1, ZNF746, SPR, SIRT7, HAUS4, PYCARD, FCER2, ACTR6, WDR37, SLC19A1, UTP3, GOLPH3, NCF1, PARVG, BBS10, NCR3, SURF4, HNRNPLL, DCTN2, EPSTI1, FLT3LG, GTPBP3, UVRAG, ESS2, NCAPD2, RCC1L, ORMDL3, IFNGR2, KLF10, HDAC7, FIS1, NDUFA6, TEX30, CAPZA1, NADSYN1, FDXR, TBK1, AMN1, SENP6, SYCP2, AAR2, PPP2R3C, CEP290, PPP2CA, ROM1, AGFG1, AGO2, NIFK, DNAJC10, PROM1, MLX, MCRS1, DGKD, TOP2B, SARS2, SLX1A, CHN2, ZMPSTE24, ATP11C, ERH, ATP5MJ, N4BP2L1, TMEM140, SLC30A9, TTC14, L2HGDH, MTG2, NDUFA7, TPST2, ATP6V1E1, GPN2, B2M, ZFAND5, SHC1, CCDC88A, TRIM2, TMEM106B, VPS33B, MAGED1, RPP25L, ANTXR2, CYB5R3, EIF3H, KIAA0825, R3HCC1, ATP4B, ATP10D, DUSP19, SERTAD1, WDR75, RHOQ, SRRT, ZFP14, SMARCAD1, MYL6, SF3B5, TOMM40L, RBM39, STARD4, DSCC1, ADPRS, SMIM12, RAB5A, LIPA, GPR87, CDK3, DHX29, SLC38A2, PMF1, ZFP69, NGLY1, TWF2, ALDH16A1, MARVELD1, FBXO38, MTIF2, KIAA1191, ARHGEF39, DCP1A, BNIP2, CLK4, ZNF420, CD101, ATP6V1F, SEC61A2, CMTM7, SRSF9, EDC4, ATP6V0E1, KLF11, DRC8, MTHFD1, VPS26B, CTSD, ULK1, VPS54, RABEPK, TMED7, SLC31A2, GMPPB, RGS3, ATF5, RPL38, NDEL1, ATAD1, NPC2, CTSH, SNRPC, TMEM106A, GOT1, RILPL2, NXT1, SIPA1, DLD, CHMP1A, GPAA1, CTSW, HDAC2, PAF1, SLC33A1, SAP30L, SMIM20, JMJD1C, TBC1D2B, MYO1A, SLC35B2, S100A9, WASHC4, STOML2, AAMP, IPO13, NUDCD1, FBXW11, TRMT11, SIGLEC10, SERINC2, FOXO4, LRRC40, SNRPA, ZDHHC3, ESD, TM9SF4, CCDC86, TAF11, BOD1, TOP1, BRMS1, ATXN2, EEF1E1, CEPT1, AKIP1, EGLN1, TIMM13, GLMP, KTN1, AP4S1, UCKL1, ZFP36L2, THOC2, CNOT9, SNRNP25, TMEM259, SLC35C1, DHX9, NFKBID, TIMM17B, TBC1D17, SQLE, NOCT, SBNO2, SPAST, MFAP3, CALM2, ATRX, INSIG2, BIRC3, GNG2, SYTL1, PDLIM2, SSBP1, AMPD2, HNMT, TMEM258, ISG20, PSMD12, MTHFR, PIGP, PTBP1, EID1, NPM3, PRIMPOL, MSRB1, NUP62, FSTL1, CHM, ULK2, JAML, ANKH, SMAGP, PIK3C2B, COMMD4, PRF1, ATP2A3, PAQR8, MRPS27, COLGALT1, LAMP2, PPIG, CPSF2, CHCHD7, PLRG1, CPSF1, MRI1, SSU72, PIK3IP1, SLC25A39, ZNF638, RPRD1B, RPL39, ZNF346, UCK1, TRAT1, STAG3, PEBP1, HGH1, CYRIA, GUK1, PDXK, TCP11L2, RUFY2, MRPL52, IRF7, ATP2A2, ITGB1, TMEM256, PRPF40A, LZTS2, GUF1, CGGBP1, ITFG1, CPSF4, TSN, B3GALT2, ZNF644, NOB1, ZC3H6, ASAP1, PLOD2, TMX3, NLRX1, DPY19L4, ARHGAP30, PTMA, EMC10, TRAPPC2, ARHGDIB, SGMS1, KRIT1, SS18L1, GUCD1, MMGT1, UBE2L3, CCAR2, HAUS3, ERGIC2, GINS3, UBE2Q2, RMDN2, CCSER1, CD151, CRELD2, MEPCE, RBM8A, SNX20, RWDD3, BLOC1S6, MMP28, ARMCX3, LFNG, FKBP5, MAGT1, NEK1, SPI1, PRRC1, NFKBIB, NANS, NDUFB2, PTPRCAP, GORASP2, DIABLO, ETNK1, TM9SF2, KCND1, PIK3R2, DDX23, RNF10, LSM7, FADS3, CCDC90B, DESI2, TIA1, MRPL37, TNFSF10, LPXN, BFSP2, AKIRIN1, DEFB1, RNF122, TERF1, EFNA1, PRCC, FAM3C, SNX16, TMC8, SLC30A7, CHCHD2, HSD17B12, ZNF24, DLGAP5, PLXNA3, SNRPG, MAPK13, CAND1, INTS11, CAPN1, REEP4, SSBP4, HSD11B1L, KLF1, BCLAF3, TMEM69, TRIM58, MED23, SUZ12, AP3S2, RNF220, TSPYL4, RPL32, ADAM8, MAP3K12, FKBP2, RIOK3, NDUFA1, PTRH2, ROMO1, DBNL, CCNL1, ZNF296, ACO2, PREB, ZNF692, CFAP36, CENPP, SCG5, LANCL2, SLC12A9, HSPA13, COQ10A, BORCS6, SKA1, ZGRF1, SLC25A5, PSIP1, SMAD5, HSPA4L, TAF1D, CELA1, SMPD1, ERCC6L, PHOSPHO2, RASGRP2, MAGOHB, SLC43A2, SIK2, KLHL20, RPL27A, CASD1, RPL35A, FN3KRP, PLTP, APH1A, APC, KIAA0232, SMG8, GALNT7, ZFAND4, RBM23, G6PC3, RAD51AP1, MCFD2, PIN4, IFFO1, RBM41, NDRG1, INTS7, USE1, CTSA, HMGA1, ACSF3, RPS17, BID, S100A13, ZBED5, MTF2, HINT1, CBX3, LGALS3BP, BAG2, ABTB1, SCARB2, FIGNL1, ZFYVE19, MINPP1, RFX1, ATP6V1A, ACP5, PTPN4, TLE4, OSTC, MINDY1, PRDX1, RNF168, TLE1, ZNF579, HDAC8, CCR4, SERP1, USP15, COX20, ARMC1, RPL8, FOXJ3, ERBIN, RNGTT, SYF2, KLHL14, ACAD10, RPS4Y1, MTHFD1L, SSR3, ADCK2, XPC, XXYLT1, DNPH1, TMEM186, IGHMBP2, IL16, ARL2BP, DZIP1, RBM17, VSIR, NGRN, LACTB2, NIN, RNF146, KCTD3, NKAP, PTGDR, ITPRID2, RSF1, CYB561D2, L3HYPDH, UBE2D1, COMMD5, SAP30, CYBB, RHOG, PBDC1, MICALL1, KLHL27, APP, RNPS1, SREK1, ARID5B, ATP11B, SFXN2, CCL4, ARL6, IFI35, CYBC1, ZFR, FLYWCH2, PM20D1, GOLGA2, NAA15, CD82, GPR174, ATOX1, TRIOBP, TMA7, SRI, DOK2, FBXW4, SURF1, SHQ1, USPL1, MRPS33, ZKSCAN7, HADHB, TOR3A, ADAM9, ERO1A, NAT10, UBB, HNRNPK, SIRT3, MYSM1, PSPH, NSMCE2, ASB6, SNX15, TMEM223, BRK1, OGT, AKR1C4, ALOX15, SPC25, TDG, TAF1A, KPNA5, RETSAT, AKR7A2, RPUSD4, MFSD1, FANCF, IRF5, PSAP, TP53RK, INO80C, RAD51D, WTAP, COX5A, KDM6A, DNAJC13, PCNA, SF3B6, DDX56, GRAMD1A, DLGAP4, STARD13, DRAP1, PPIP5K2, DCTN4, MAP2K3, PGRMC2, PACC1, NBN, METTL8, RNF139, CCNT2, ADCK5, SLC30A5, SERPINB1, NEDD1, EIF3D, MYNN, PRPF39, COMMD3, DCP1B, RAB37, AMDHD2, SMIM7, EAPP, BUD31, IFT38, F2RL2, CCHCR1, MRPL20, CCZ1, ITGA6, FLT3, SLC35A5, PKP2, PHLPP1, DPM3, UQCR11, DIMT1, PALM3, CSTF1, TOX4, NSL1, SMIM11, MARCKSL1, TALDO1, BICRAL, DIS3, RTL5, SLAMF6, SYNGR2, ADAM10, CDH3, QTRT2, USP46, APRT, PSMB9, RIMOC1, QPCT, DNPEP, ALAD, SLC16A3, POLQ, TAP1, ZNF800, DNAI4, CNOT7, TRIB3, HOMER1, SIAH2, ATXN10, SAP25, PDCD4, VPREB3, MAPK8, MAD2L2, NAMPT, MTM1, ANKIB1, SLC52A2, TMEM175, PSMA5, PHF23, RPL36AL, DCBLD2, MDK, SWT1, ATG4D, NDUFAF6, PAN3, RAB3D, NRM, FDX1, CLOCK, RYBP, COPS2, GMNN, VPS33A, CEP135, MRPL27, GLMN, LSM10, EIF3M, VCL, SLC35H1, ITCH, METTL9, ULK3, IRGQ, ZNF365, TRIM24, ENDOD1, AP4E1, WDR1, CFAP20, HCCS, CLINT1, INIP, PSMG4, PSMA6, TAF2, PLEKHF1, MOB1B, TLR3, PIGB, BRMS1L, GLG1, TMEM11, IARS2, OSER1, MIIP, TADA3, IL12RB1, SIGIRR, SHCBP1, CXCR3, ZNF84, SIRT1, CDIPT, CAPN10, CD27, FAM199X, WDR6, SDAD1, SWAP70, TMEM147, MLLT3, ARHGAP25, GGH, THUMPD2, KRR1, PURB, PHF3, PFDN4, CNN2, JUND, DHRS7, DET1, ERLEC1, CXCL16, LYSMD2, RTKN2, MRPL11, KLHL2, CLHC1, CUEDC2, CCDC167, ABCG1, BCL2L1, NUBP2, LIMK1, AKNA, TBCE, DSTN, MCM7, NDUFB9, OSTM1, LRIF1, STARD7, CEP170, MOSPD1, SLC44A2, CASTOR1, TIMM10, CAST, SMC4, CNOT6, SF3A2, IL11RA, TM9SF3, LANCL1, PPM1N, TMEM106C, CCNJ, FCER1G, SDS, IPO4, RBM14, MRPL43, CCS, MTHFD2, BCL2L11, WWP1, HMGXB3, CITED2, YJU2B, MGAT5, RPS13, STAG2, LCAT, LONRF1, PPP2R5D, MAP2K7, WNK4, B3GALT9, SELENOK, NBEAL1, ZNF181, ANKRD10, SSH2, C2CD2L, WDFY3, RCHY1, ZFYVE16, RPL37A, PRPF38A, SSB, HADH, PAXBP1, C17orf58, EIF5B, SAT2, ASNS, VEGFB, AMMECR1L, MAP3K1, DYNC2LI1, SMC3, ROGDI, STK38, SMC6, WDR74, PIGL, BCL11B, MIDN, ITPA, ARSB, HMG20A, RICTOR, RPS24, DTX4, SYCE2, TNFRSF13C, MAP3K8, ZC3H15, MID2, RABL3, NDUFB8, BIRC2, SLC25A20, OAZ1, SYNJ2BP, PNPLA2, PTPMT1, SH3BP2, MIX23, DENND4C, ATP6V0D1, NPEPL1, RAB5C, ZSCAN2, TMED3, MGAT4D, PUS7L, KMO, YIF1A, PROKR1, ID2, UBE2T, ANKRD46, NAXD, ATP5ME, RFX7, TICAM2, HESX1, PHTF2, CSNK1D, SH3GLB2, NUSAP1, NIT2, RASGRP4, SERTAD3, BMP4, MRPL46, DPF2, RNH1, CDK5RAP3, TECR, SPRED2, ATF4, CHI3L1, SNRPD2, RMI1, HSDL1, MED22, PEX13, PRKCB, SMARCE1, LRPAP1, NAB1, HACE1, UQCRQ, USP25, ALCAM, MRPL4, CD2AP, NIPBL, HDDC2, PASK, PLBD2, PTTG1IP, STAM2, CLK1, TRAF2, MGRN1, CIZ1, MTFR1, EFCAB7, RPL34, CMC2, FAIM2, SYTL2, PRDM1, ZSCAN25, GATA1, CTU1, MED14, STAP1, ZPBP2, IFIT2, GEMIN4, ORAI1, SF1, PPT2, MAP2K2, DUT, METTL26, SRXN1, TRPM7, PHACTR4, PHRF1, OGN, ZNF274, MIB1, CREB3, DHX58, IL20RB, MAX, SPAG9, DCUN1D4, SSBP3, CDC50A, PPP6R2, ETFA, FHL2, PCK2, ZNF408, HNRNPA2B1, STRN4, PPHLN1, EDEM3, SEH1L, ZNF684, SPRY1, CD1D, TRMT13, TOR1AIP1, TMEM168, FAM120B, PNN, GPSM1, PLPP2, GCDH, NAA16, TOMM22, DBN1, HIBCH, FBXO45, BARD1, TASOR, TMEM86B, UBE2E3, NDUFA8, POLE4, TRIR, TJP3, WWP2, TOM1L1, RNF145, SREBF1, CEP76, SUGP2, PPP1CC, DNAJC6, GPALPP1, CASP2, NUDT3, NECAP2, RSPRY1, ZMYND11, DPH7, NR1H3, CD74, ZBTB25, PFDN5, ACTR2, EIF4EBP3, TMF1, INSL3, TP53INP1, ANAPC15, ZCCHC17, VPS37B, PCGF2, OAT, PIGX, USF2, MRPS26, MYD88, HIVEP1, FAM162A, HPF1, SLC35G1, ZBTB38, RAP2C, LIMA1, IFI30, CDPF1, JMJD7, TAF10, POLM, DNAJA3, ZNF48, GNG7, SET, PEX16, SLC25A43, RPLP0, DMAC2, CHST10, THRB, ARID4B, PTP4A2, HCK, IFRD2, ACVR2A, CDC27, SOX15, TYROBP, RAD23A, DXO, MBIP, PGGHG, PLK1, ZNF484, TLE5, YWHAG, ADORA2A, SRM, NOP53, PACRGL, PGAM1, NUDCD3, AKIRIN2, RACGAP1, RIC8B, CEP44, PRIM1, ANP32A, CHDH, TBC1D4, ZNF593, GDPGP1, CYLD, ARMCX2, MAPK1IP1L, MAN1A1, TSC22D2, STK26, RNF167, ACSL3, TRAF3, PPIH, AHCY, RMI2, TNIP1, AK6, RMP64, SYNE2, TNK2, SLC39A14, ZNF212, ASB7, NBR1, SIRT5, WRN, BPNT2, CMPK1, IQCC, PRR3, PSPC1, IL23A, DTWD1, CSTF2, SMAD2, CRY1, NENF, HDGF, PCMTD1, API5, ZNF516, BTBD9, COX7A2, PSMD7, LEPROT, DHRS13, TAF1C, GEM, TMEM243, NEURL1, DPY19L3, SF3B1, ORC5, CDK14, B4GALT3, FAR1, INPP5A, STRAP, WDSUB1, LIN7B, DNAJC30, LRRC25, TRAF6, ACAP2, NFAM1, PPP1CA, MTA1, EIF3K, DRG2, ZNF687, FNDC3A, CHUK, UCHL5, CEP120, GYPC, RSAD1, TMEM187, EIF2AK3, CCDC47, VPS72, TMEM229B, STARD5, MCF2L2, GRHPR, PPP3R1, GEMIN8, NR3C1, SNX9, XPNPEP3, DNAH9, NR2C2, SARAF, RRAGB, NUS1, SPATA2, OTUD4, LIAS, YME1L1, HINFP, TMEM67, LRRN4CL, CD69, CSNK2B, CYB5B, KLHL18, SLC2A3, RNF128, TMEM65, GTF2H4, ROCK1, RCN2, DPY19L1, ATP6V0A2, CTSF, SPAG7, TOMM7, TNPO2, MLYCD, PAFAH1B1, BAX, OXLD1, UGDH, SKP2, LYN, TBC1D23, TPM3, NKAPL, CCDC62, CNOT11, BCL3, ODR4, EMD, MATR3, ACOT7, MRPS23, BMPR2, CBY1, RNASEH2A, ZWILCH, NIPSNAP3A, TUBE1, HSPB1, CHI3L2, LINS1, SPCS2, CXCR2, NUP42, SLC39A10, HOOK2, MTMR9, ANKRD49, EXOSC10, METTL4, PHB2, MGAT4B, CPNE3, POC1A, KLC4, ZNF326, CROCC, ZMYM6, MBP, LMBRD1, LMO2, SCIN, WDR47, TAOK3, TMEM219, SEMA4A, ATAD2, SEPSECS, CPM, FITM1, FBXO21, CCNQ, TRMT1L, NSUN6, COPS5, CILK1, CORO1C, ZDHHC21, PPP4R3A, DHX36, STARD6, WDR54, MAP3K3, RPS16, KIF27, SLA2, SGO2, FERMT3, SLC4A7, CFP, TMSB4X, ALDH3B1, ANXA8L1, LRRFIP2, ZNF529, FUNDC2, TMEM192, CHMP4A, MBNL1, BCL2L15, MRPL34, NDUFB3, ARFGEF1, GATA3, NDUFA5, CRK, GMFG, CCDC51, DYNLRB1, RBM4, TEDC2, WAC, MED18, ABCF2, SPCS3, PGS1, COG5, FGD4, CUTC, RBM42, ZNF827, PTGES3, RAB1A, PTGFRN, LHFPL2, HAUS6, KIF1C, DPP8, RUNX2, NLRP1, GRPEL1, COA8, SAPCD1, SLC25A22, NDUFAF5, TRPV2, PDXDC1, STK40, PIK3CA, ZHX1, ADA, HACD4, IARS1, ZNF207, ANAPC13, PAOX, ARL6IP4, AFF4, TRPT1, SERINC1, UBXN1, LAPTM5, TCOF1, DDX52, SLC66A1, DTX1, CTBP1, CCSER2, FPGS, TRAPPC2L, ZFX, CBLL1, RPS15A, SGPL1, TCIRG1, PPP2R1A, GNPTAB, GPANK1, ERI1, DCAKD, ATP5F1C, RPL18, RAB11FIP2, TMA16, TUFM, WEE1, LXN, TFCP2, MISP3, ZNF566, RNF141, PAGR1, IL6ST, RGCC, SLC38A6, CCL16, HDAC6, ZNF25, FASTKD4, CDK1, BCAT1, PLEKHA1, CKAP2, NDUFAB1, COMMD7, RUNX1T1, USP22, UBXN2A, MRPS17, HYPK, MEX3C, ZNF184, LSR, MTMR4, TOLLIP, ADSL, ATAD3A, CNTROB, MBLAC2, IFNGR1, CDKL2, HBS1L, DNAJC11, LMBR1, NOP58, EEF2, HERC4, CYP4V2, NAPEPLD, ADAMTS2, SPX, PPIL4, THYN1, DDIT3, SLF1, PIM1, ZBTB26, NUP54, CSE1L, MDFIC, SGK3, SENP7, INPP4A, POLR2E, MTDH, CRELD1, TGM3, CERK, CD48, REST, KLHDC2, KLHL26, NELFE, PI4KB, CLIP1, GRK6, LARP7, TUBGCP5, DELE1, HECTD2, KIAA2013, TXNL1, UNC45A, HSH2D, PON2, GALK2, HDAC1, INTS5, TSC22D1, RIT1, BZW2, EVI5, IFI6, TUBG1, IKZF5, RNF125, TRMT44, ZCCHC8, ZNF41, TSPAN13, CAPG, SECISBP2L, GNPDA2, PDK2, CHRNE, ZNF438, RPP14, CCDC18, LPAR6, ZNRF2, SEC13, CLPX, RPL36, HAT1, OASL, HECA, UBAP1, SHOC2, CA2, UBE2J2, SLC75A1, SCNM1, TMEM71, UBE2K, ATP6AP2, LLGL1, TGFB2, HK3, CCT4, ATG5, COTL1, CDV3, RPF1, FASTK, ASB3, CLASRP, LMAN2, TUT1, TMEM236, VPS37A, MPP1, CD47, ZBED11, CTNNBIP1, RPS25, FAU, TRMO, ABCB8, FANCL, XPO1, EFHD2, NFE2, SGTA, AIP, RPAP2, ZBTB14, RABGGTB, ZNF526, BRI3, PLEKHG2, KLRK1, TMOD3, CADM1, DDHD1, ATP5PF, CLEC1A, OGDH, ZBED8L, ETAA1, ITFG2, EPS8, CCP110, PCYOX1L, FAM32A, LRR1, BZW1, RTN3, SMPD4, NEK7, HMCES, MRPL54, TADA2A, SNRPD1, RAB23, TKT, RPL13, CAT, CYTH2, TMPO, VPS35, MCM8, SINHCAF, NME7, ATP5IF1, DALRD3, AGO3, PDIA4, XRN2, RHBDF2, SCAND1, WDR25, SELP, FMO2, RETREG2, PDCD2, CYBA, ZNF655, TMEM128, LYRM7, DCTN1, ATP6V0E2, IL1RAP, JKAMP, SLC38A10, IPO8, IFT54, CDC40, HSBP1, ZNF143, NECAB3, DEGS1, RAB14, PRKCE, GEN1, COIL, HSD17B8, SH2B1, VAC14, NFYB, RADX, CCNE2, ATP5PD, NFXL1, RPS28, DCTPP1, MTREX, HELB, IFT80, NUDT5, LYAR, GHITM, MALSU1, PPM1A, MED17, BIVM, IDH1, LSS, BLVRB, CHD9, PIH1D1, TRIB1, CD200R1L, SFR1, ZCCHC4, EMC6, NOL8, LGR4, ELOVL5, NME6, CMAS, SACM1L, MRPL13, SEL1L, RPS4X, ZDHHC20, SURF6, RSBN1L, ABHD17B, DCTN3, ZNF165, DAZAP1, EXO1, COMMD1, DPM1, TTC21B, PSMC6, ZBTB2, HINT2, SASS6, TATDN3, F2R, CNR2, FIBP, ZNF639, NR2C1, ST3GAL6, AKAP5, C3AR1, ACP6, DDB1, RNASEH2C, TET1, ATL2, SKP1, PLAUR, NAA60, STRN3, TAPBPL, HACD2, ZNF596, DNAJB14, NUCB2, H2AJ, CHD6, ADCY7, SFT2D2, PRAF2, DYNC1LI1, EBPL, SARNP, SMIM13, ARL8B, TM2D2, LPAR2, PREX1, APPBP2, RUVBL1, WWC3, GPR52, RPS26, CUL9, RNF138, MIER2, ALDH5A1, DBNDD2, RBL2, FAM53B, GPSM2, THAP11, PRMT3, PEPD, ARMCX5, LRRC57, GCNT4, RPA3, NDUFV2, LRATD2, COA4, SMCO4, NSUN3, ITSN1, RSU1, CIP2A, SPIDR, FASN, CFL2, MKNK2, EVI2A, RASGRP3, HRH4, USP3, ENPP2, ZNF329, CARHSP1, BTBD8, LTBR, RNPEP, SLC25A11, ACSS2, RPS5, COG6, OSBP2, WBP1, UBE2W, ENPP4, TYW5, GPR132, FCGR3A, ACADS, STIL, C6orf52, TNFSF12, METAP2, IMP4, LAMTOR4, IFRD1, MRPS10, MTMR6, NAA38, RBM43, DHRS4, MUS81, KXD1, CD63, STAMBPL1, RAB3GAP1, CIAO1, PET100, DRAM2, CDC7, RPUSD3, STT3B, TPD52, TMEM260, NAIF1, CCDC32, ICOS, GRAP, ARL6IP1, DOCK9, CUL3, ISCU, PDE4C, FOS, STING1, C1GALT1C1, CENPX, GCFC2, TMEM59, FMR1, RPL11, BUD23, SLC25A46, ARMC7, CEP85L, POP7, HSDL2, IFT88, TMX4, USP38, ENDOV, CARS1, CEP192, NOSIP, NDUFS5, CSNK1G2, CCDC107, JUNB, NDUFAF3, PGK1, NCKIPSD, MTX2, GCNT1, APPL1, NDUFAF8, ESF1, ERCC4, SMU1, HAUS2, SLC22A5, FPGT, BTBD3, NDUFA2, RPS8, SHCBP1L, MAP4K3, CHMP2A, GPR183, NEU1, HGF, NIBAN1, PKIA, VPS26C, PDHA1, RPS6KB1, ATG4B, ALG10, PIGK, NUBPL, ARL5A, CHCHD5, FBXO30, PSMB4, TBCB, LSP1, GBE1, CCDC82, MAP3K7, MAP1LC3A, ERBB3, DAD1, BABAM1, DDT, GNE, TAX1BP1, HDHD3, SNF8, PRDX2, EXTL2, NUDT2, NDRG4, RPS21, GNB4, CENPS, PUM1, RGS19, TAF5, PHAX, DSE, ZNF354A, PRADC1, IPO9, LY6E, TIFA, ORC3, HNRNPR, HMMR, MED7, SRP68, TREM1, ZNF614, BRF2, MIGA2, PLK4, PTGS2, ATP2B2, SLC13A3, UBA6, SLC12A2, S100A8, MOSPD2, SSR2, POLR3K, E4F1, SLC66A2, EXOC1, RAB11B, POLDIP2, TRAK1, MTF1, NAA25, LTA, B4GAT1, CSGALNACT2, SSRP1, POLG2, PDSS1, UQCRB, PPP2R5C, CHIC1, CCDC117, ELMOD2, PAFAH1B2, MED11, CD53, ALG6, LYPLAL1, RHOT1, TRAF1, SBDS, MRE11, ZBTB1, TIMM8B, TOMM6, GPX7, COPS9, TAF8, PPP4C, NEDD8, MRPS12, FXYD5, APAF1, RCOR3, BCKDHB, TASP1, MDH2, YWHAH, MDP1, HEXD, GPCPD1, TMEM248, ARHGAP4, EHD1, SFPQ, WDR81, KEAP1, BRWD1, SERINC3, PRKCI, CCPG1, WASL, SIT1, ANKMY2, TMEM265, ORC2, MECR, CHD1, ARHGEF1, CIRSR, PBRM1, SRSF10, ZCCHC10, PTMS, AKAP9, AKT1, THOP1, TRA2B, RPL21, NAGPA, IFNAR1, ZSWIM9, ABCA5, UBXN4, IL17RA, UBE3A, CCDC28A, ELF2, AHDC1, PYM1, PLEKHO1, GOLT1B, SNAI3, MTBP, TST, MPP7, RAD9B, RNF6, NECAP1, NDUFV3, UBE2S, NUFIP1, SLC35F5, NDST3, MAPKAPK2, B4GALT1, FAM76B, POLRMT, ID3, IKBKB, TMEM87A, METTL1, CLUH, IFT22, ATP13A2, CIB1, CHFR, CIRBP, RAP2A, WDR43, CDK13, BLTP3B, RP9, MRPL48, PLA2G4B, MCRIP1, THAP5, TCF3, COA6, PDXP
Column: 41598_2020_73694_MOESM8_ESM.xlsx-Supplemental_Table_8-Unnamed_8
Caption: relative to the pregnant (both AI-preg and NB-preg) counterparts (Fig. 3C, see Supplementary Table **S8**)  Supplementary Table S8

Paper: PMC7544915 (part 1 of 2)
